Paper: PMC7170965
Gene lists read by software from the paper's tables and supplementary files (Rummagene). Names were converted to human gene symbols, whatever the organism studied; row order is not kept.

Column: 41598_2020_63355_MOESM1_ESM.xlsx-STable7-Target
Caption: immunoprecipitation of m6A-modified RNA fragments followed by peak detection through comparison to background gene coverage**1**  Supplementary information
Genes (41): RGN, MAVS, LRRC14, SLC45A4, ACTB, PPP1R37, DUSP18, MARVELD1, METTL14, FGD4, HOOK3, MTCL2, WDR33, LCP1, MCRIP1, CREBBP, DIDO1, DND1, CORO1B, SLC25A23, METTL3, CTIF, VCAN, SON, MPRIP, CORO1C, BCAM, TONSL, ZNF385A, SIN3A, RFPL3, HPRT1, CHRM5, PINK1, GAPDH, UBE2H, ARMC5, OPLAH, DIXDC1, ZNF184, LSG1
